Paper: PMC10274727
Source: Rummagene, which extracts columns of genes from supplementary tables. Genes are given as human symbols even where the study used another organism, and not in the table's order.

Column: media-1.pdf-8-Unnamed_0
Caption: by Sanger sequencing. Constructs used for recombinant protein production are described in detail in **Supplementary Table 1**
Genes (19): COMMD10 COMMD1 COMMD7 VPS29 COMMD3 COMMD6 COMMD4 COMMD9 CCDC22 COMMD2 VPS35 VPS26C VPS35L VPS26A LAMP1 COMMD5 CCDC93 COMMD8 DENND10

Column: nihpp-2023.06.06.543888v1.pdf-16-COMMD4
Genes (9): COMMD5 COMMD3 COMMD8 COMMD10 COMMD1 COMMD6 COMMD9 COMMD7 COMMD2
